Paper: PMC12222854 (part 6 of 8)
Source: Rummagene, which extracts columns of genes from supplementary tables. Genes are given as human symbols even where the study used another organism, and not in the table's order.

Column: 41598_2025_7579_MOESM5_ESM.xlsx-Epidermis-DDX11L1
Genes (1764): A1BG ABCA1 ABCC12 ABCC9 ABCF1 ABCG8 ABT1 ACAD10 ACAP1 ACKR3 ACOT7 ACOT8 ACOX2 ACSBG1 ACSF2 ACTL7B ACTL9 ACY3 ADAMTS6 ADAMTS9 ADCK1 ADCYAP1 ADGRE2 ADGRG4 ADGRG5 ADIG ADO ADORA1 ADRA1A AGAP2 AGAP6 AGAP9 AGER AGT AGXT AHCY AIM2 AIPL1 AJUBA AKR1B15 AKT2 ALDH3A1 ALG10 ALG3 ALG8 ALKBH3 ALLC ALOX15B ALPG ALPK2 ALX1 ALX4 AMT ANAPC10 ANAPC15 ANGPT4 ANGPTL8 ANK2 ANKRD40CL ANKRD42 ANO4 ANPEP ANTXR1 AOC2 AOPEP AOX1 AP3B1 APBB1IP APEX2 APLNR APOA1 APOB APOBEC3A APOBEC3B APOBEC3C APOC1 APOC3 APOL1 APOL2 APOL4 APOL6 AQP1 AQP6 AQP7 ARCN1 AREL1 ARFIP1 ARFIP2 ARHGAP22 ARHGAP24 ARHGAP27 ARHGAP31 ARHGAP9 ARHGEF25 ARHGEF38 ARL11 ARMC12 ARMC3 ARMC9 ARMCX2 ARMCX3 ARMCX5-GPRASP2 ARMCX6 ARSJ ART3 ARX ASB3 ASCL5 ASGR1 ASGR2 ASIC2 ASMT ASTN1 ASZ1 ATG2A ATG4C ATOH1 ATP2A1 ATP6V1B1 AURKC AVPR2 AXDND1 B3GALT5 B4GALNT2 BANP BARHL1 BCKDHA BCL6 BECN1 BEND4 BEST1 BHLHE22 BIRC3 BLOC1S4 BLZF1 BMERB1 BOD1L2 BPI BPIFB1 BPIFB3 BRF2 BRINP2 BSND BST2 BSX BTF3 C10orf105 C10orf62 C10orf88 C10orf95 C11orf86 C11orf87 C12orf57 C13orf46 C16orf46 C17orf114 C17orf75 C18orf63 C19orf84 C1QA C1QL2 C1QL3 C1QTNF4 C1QTNF6 C1R C1S C1orf116 C1orf146 C1orf210 C1orf87 C20orf141 C3 C5orf34 C5orf58 C6orf141 CA3 CA9 CACNA1S CACNG2 CACNG8 CALCB CALD1 CALHM1 CALML4 CALML5 CAMKK2 CAMKMT CAMP CAPN12 CAPN2 CAPN9 CAPS2 CARD14 CARHSP1 CARS1 CARTPT CASKIN2 CASP8 CAST CATIP CAV1 CAV3 CBS CBX5 CCDC120 CCDC152 CCDC167 CCDC174 CCDC181 CCDC184 CCDC188 CCDC194 CCDC197 CCDC200 CCDC30 CCDC33 CCDC69 CCDC81 CCER1 CCK CCKBR CCL21 CCL26 CCL28 CCN5 CCNB3 CCNT1 CCNY CCR7 CCRL2 CCSER2 CCT8 CD244 CD300A CD300H CD33 CD34 CD5 CD6 CD68 CD70 CD79A CD79B CD81 CDADC1 CDC42EP5 CDCP2 CDH16 CDHR2 CDKN1A CDO1 CDRT15 CDX2 CEACAM1 CEACAM4 CEL CELA3A CENPE CENPL CENPVL3 CEP15 CEP295NL CEP70 CETN1 CETP CFAP157 CFAP206 CFAP300 CFAP57 CFAP69 CFAP70 CFAP95 CFP CFTR CGB3 CGB5 CGB8 CH25H CHAC2 CHEK1 CHM CHRNB1 CHRNE CHST8 CIDEC CIITA CILK1 CILP CIMIP2B CKLF CKLF-CMTM1 CKMT2 CLCN1 CLCNKA CLEC14A CLEC17A CLEC20A CLP1 CLVS1 CLXN CMTM5 CMYA5 CNDP1 CNFN CNN1 CNPY1 CNRIP1 CNTN2 CNTNAP5 CNTRL COG3 COG4 COG7 COL11A1 COL13A1 COL1A2 COL25A1 COL26A1 COL4A5 COL4A6 COLGALT2 COPS4 COPS7A COX14 COX17 COXFA4 COXFA4L2 CPA4 CPED1 CPNE6 CRADD CREB3L3 CRHR2 CROCC CRYBB1 CSAG1 CSDC2 CSF1 CSF2 CSF3 CSF3R CSH2 CSNK1A1L CST2 CST5 CST9 CSTF3 CT45A1 CT45A3 CT45A5 CT55 CTAGE15 CTAGE4 CTAGE6 CTAGE8 CTAGE9 CTRC CTRL CTSW CUL5 CWC25 CWC27 CWF19L1 CXCR3 CXXC4 CYB561 CYP11A1 CYP11B1 CYP27C1 CYP2D6 CYP2D7 CYP4F11 CYP7B1 CYTL1 DAB2IP DACH1 DAD1 DAO DARS2 DBN1 DBX1 DCAF13 DCAF8 DCAKD DCANP1 DCC DCHS1 DCLK1 DCLRE1C DCST1 DCST2 DCSTAMP DDI1 DDO DDX47 DDX53 DDX60L DEFB1 DEPDC1B DEPP1 DGKZ DGLUCY DHFR2 DHPS DHRS7B DHX15 DHX38 DIAPH2 DIAPH3 DIRAS2 DLC1 DLD DMD DMRT2 DMRT3 DMRTA1 DNAAF6 DNAH17 DNAH9 DNAJA4 DNAJB13 DNAJB8 DNAJC14 DNAJC2 DNAJC5G DNASE2 DOK4 DPAGT1 DPM1 DPM3 DPPA5 DPY30 DRC11 DRC7 DSCAM DSE DTX3 DTX4 DUSP11 DUSP12 DUSP29 DYNC2H1 DYNLRB2 DYNLT5 EAF1 EBNA1BP2 ECHDC1 ECM1 EDN1 EDN3 EEF1AKMT2 EEF1AKMT4 EFCAB12 EFHC2 EFHD1 EFNB1 EGFL8 EHD3 EID1 EID2 EIF2B1 EIF2S3B EIF4EBP3 ELF3 ELF5 ELOA2 ELOVL6 EMC3 EN1 ENDOG ENO4 ENTREP1 EPHA1 EPHA10 EPHA3 ERAL1 ERBB2 ERCC6L ERICH4 ERICH6B ERLEC1 ERVH48-1 ESCO1 ETAA1 ETFB ETNPPL ETV2 EVX1 EXO1 EXOSC5 EXTL1 F2 FAM110D FAM111B FAM120C FAM133A FAM180B FAM237A FAM240C FAM25A FAM32A FAM9A FAM9B FAT2 FCER1G FCF1 FCGBP FCGRT FCMR FCN2 FDPS FERMT3 FFAR4 FGD2 FGD3 FGF17 FGFR4 FHL2 FKBP6 FLI1 FLT3LG FMO1 FMO4 FOLR3 FOXD4L3 FOXL1 FOXN1 FOXO4 FOXS1 FSAF1 FSTL5 FTCD FUCA2 FUT2 FYB2 FYTTD1 GAB4 GABBR1 GABRA5 GADL1 GAGE12C GAGE12D GAGE12F GAGE12H GAGE12I GAGE13 GAL3ST1 GAL3ST4 GALK2 GALR3 GANC GAP43 GAPDHS GAS2L3 GATA1 GATA4 GATB GBP2 GCM2 GCNT7 GDAP1L1 GDF15 GDF2 GDF5 GDPD2 GEMIN2 GEMIN7 GET1 GFM2 GFRA4 GGT6 GGTLC2 GHRHR GIMAP8 GIPR GJB1 GJC3 GJD3 GLA GLI1 GLIPR1L2 GLIS2 GLOD5 GLRA3 GLUD2 GLYATL1 GMCL2 GMFG GMPR2 GNA15 GNAT1 GNG11 GNG14 GNG8 GNRH2 GOLGA6A GOLGA6B GOLGA6C GOLGA6D GORAB GOT1 GPATCH2L GPHA2 GPN2 GPR17 GPR35 GPR37L1 GPR42 GPR50 GPR62 GPR68 GPRIN2 GPSM3 GRAP GRAPL GRB7 GRIA4 GRIP2 GRM4 GSG1L2 GSPT2 GSTA4 GSTT4 GTF2E1 GTF2H3 GTF2IRD2 GTF2IRD2B GUCA2B H1-8 H2AC18 H2AC19 H2AC6 H2BC18 H2BW1 H3C14 H3C15 H3Y1 H4C11 H4C12 H4C15 H4C9 HAP1 HAPLN4 HARS2 HAS1 HAX1 HCK HEATR1 HEATR6 HECA HENMT1 HERC6 HFE HIF1AN HIF3A HIPK4 HIVEP3 HLA-DMA HLA-DOA HLF HM13 HMCN1 HMGN5 HNF1A HNF1B HORMAD2 HOXA3 HOXA7 HOXB1 HOXB13 HOXB4 HOXB5 HOXB7 HOXC5 HOXD12 HOXD9 HRCT1 HRH1 HSD17B1 HSFX1 HSFX2 HSH2D HSPA4 HSPB7 HSPH1 HTR1E HTR3A HTR5A HUS1B HYAL1 HYDIN ICAM2 ICAM4 IDH3B IDS IFI27 IFI35 IFITM1 IFITM2 IFNAR1 IFNGR2 IFNL3 IFRD1 IGFN1 IGSF1 IGSF21 IKBKG IL17B IL18BP IL1B IL1RN IL23A IL27 IL2RB IL3 IL34 IL4I1 IMMP1L IMPA1 ING4 INHBE INO80B INTS2 INTS8 IRAG1 IRF9 ISG15 ISLR ISY1-RAB43 ITGA1 ITGAX ITIH6 ITM2A ITPK1 IZUMO2 JAM2 JPH2 JPH3 KBTBD12 KBTBD6 KCNE5 KCNH7 KCNIP3 KCNJ4 KCNJ8 KCNMA1 KCNMB1 KCNN2 KCNN3 KCTD2 KDM5C KHDC1 KIAA0513 KIAA1671 KIF18A KIF2B KIF6 KIFC3 KISS1 KLF8 KLHDC4 KLHL35 KLK14 KLK2 KLK3 KLK5 KLK7 KLKB1 KNCN KNL1 KNSTRN KRABD4 KRT13 KRT15 KRT3 KRT31 KRT33A KRT33B KRT34 KRT4 KRT5 KRT6A KRTAP10-11 KRTAP10-7 KRTAP2-1 KRTAP4-1 KRTAP4-16 KRTAP5-10 KRTAP5-3 KRTAP5-4 L1CAM L3MBTL3 LAG3 LAIR1 LAMA2 LAMA4 LAMB3 LAPTM5 LCE1D LCE1F LCN2 LDAH LDHC LDLRAD4 LEFTY1 LEFTY2 LGALS7 LGALS7B LGALS9B LGR5 LIAS LIF LILRA2 LILRB3 LIMS2 LIMS4 LIN28A LINGO1 LIPJ LOC100533997 LOC122455342 LOC728743 LOXHD1 LRIF1 LRPPRC LRR1 LRRC15 LRRC25 LRRC3B LRRC49 LRRC4B LRRN4CL LRRTM1 LRTM2 LSAMP LSG1 LTA LTBP1 LTBP4 LTK LVRN LYRM1 LZTFL1 MAB21L1 MAGEA1 MAGEA10 MAGEA12 MAGEA2 MAGEA2B MAGEA9 MAGEA9B MAGEB2 MAGEC2 MAGEH1 MAMDC2 MANEAL MAP1A MAP2K5 MAP9 MAPK10 MARK3 MARK4 MARS1 MATK MBNL2 MCCD1 MCM8 MCTS1 MDH1 MDN1 MDP1 MED18 MED24 MED25 MED28 MED30 MED4 MEIKIN MEIOSIN METAP1D METTL15 METTL17 METTL6 MFAP4 MGAT5B MICA MICAL2 MICB MICU3 MID1IP1 MID2 MLF1 MLH1 MLKL MLXIPL MMACHC MOB3B MORC1 MORN2 MOS MOV10 MOV10L1 MPG MPL MPZL2 MPZL3 MRE11 MRFAP1L1 MRGPRG MROH7 MRPL16 MRPL50 MRPL58 MRPS15 MRPS18B MRPS21 MRS2 MSANTD1 MSH4 MSTO1 MT1E MT4 MTERF1 MTFMT MTIF2 MTMR8 MTREX MTTP MUC3A MUC4 MUC5AC MUCL3 MVB12A MVP MX1 MX2 MXRA7 MYC MYCN MYEOV MYH6 MYH7 MYL3 MYL7 MYLK2 MYO15A MYO1G MYOM3 NAALAD2 NACA NAP1L3 NAP1L5 NARS1 NAT10 NBPF11 NCAM1 NCF1 NCF4 NCR1 NCR2 NDUFA1 NDUFAF1 NDUFC2 NECAP1 NECAP2 NEDD8-MDP1 NES NEURL3 NEUROD1 NFE2 NFIX NGEF NIBAN3 NINJ2 NIPAL2 NKAPD1 NKX2-2 NKX6-3 NLGN3 NLRP3 NLRX1 NME7 NME9 NMRK2 NMT1 NODAL NOL12 NOL6 NONO NOP10 NOP53 NOP58 NOS3 NOTCH4 NOX4 NPAS4 NPHS1 NPIPA2 NPIPA3 NPLOC4 NPM3 NR0B2 NR1I3 NR2C2AP NR2F1 NRL NSA2 NSRP1 NSUN3 NTF3 NTNG1 NTRK2 NTRK3 NTS NUDT12 NUDT15 NUDT17 NUDT19 NUF2 NUP58 NUP62CL NUP88 NUPR1 NUTM1 OLFM3 OLFML3 OMP OPN1LW OR3A2 OR51D1 OR6B2 OR6B3 ORC5 OS9 OSR1 OTOP3 OTUD3 OXER1 OXSM P2RX1 P3R3URF PABPC5 PACRGL PADI3 PADI4 PADI6 PAFAH2 PAH PALMD PAN2 PARP12 PAX8 PAX9 PBDC1 PBLD PCCB PCDH1 PCDH11Y PCDH12 PCDH18 PCDH8 PCDHGB5 PCDHGC3 PCOLCE PCP4L1 PCSK2 PCSK9 PCYT1B PDE4B PDE4D PDE6B PDGFRA PDGFRB PDPN PDZK1IP1 PDZRN4 PEBP4 PEMT PEX3 PFDN5 PFDN6 PGAM2 PGAP3 PGLYRP2 PGLYRP4 PHGR1 PHYHD1 PI16 PIF1 PIGT PIH1D2 PIK3R4 PIN4 PITPNM2 PKD1L2 PKD2L1 PLA2G2D PLA2G2E PLA2G3 PLCD4 PLD4 PLEKHA4 PLEKHA6 PLEKHB1 PLEKHG4 PLEKHM3 PLPP7 PLPPR1 PLVAP PMVK PNLDC1 PNLIPRP2 POLR1F POLR2J2 POLR3B POM121 POM121C POM121L12 PON1 PON3 POP5 POTEE POTEF POTEH POTEJ POTEM POU2AF3 POU4F1 POU5F1B PPP1R10 PPP1R15B PPP1R8 PRAM1 PRCC PRDM1 PRDM6 PRDM9 PRELP PRIM1 PRKAR1A PRLR PRM2 PROC PRP4K PRPF38B PRR15L PRR20A PRR20C PRR20D PRR20E PRR20G PRR23C PRR23E PRRX1 PRSS33 PRSS55 PRSS56 PRSS8 PRTN3 PSD4 PSENEN PSG1 PSG11 PSG2 PSG4 PSG5 PSG6 PSG7 PSG8 PSG9 PSKH2 PSMB10 PSMB11 PSMD3 PSMD5 PSMD7 PSORS1C2 PTCH1 PTGFR PTGIR PTGS1 PTN PTRH2 PYGM QARS1 QRFP QRSL1 R3HDML RAB17 RAB18 RAB29 RAB38 RAB3GAP1 RAB41 RAB6C RAB6D RABL2A RABL3 RAD51B RALYL RAPGEF5 RAPGEFL1 RARA RARS1 RASGRP4 RBBP5 RBBP9 RBFOX2 RBM18 RBM25 RBM3 RBM34 RBM39 RBM41 RBM47 RBM6 RBMY1B RBMY1D RBMY1E RBMY1F RBMY1J RCVRN RDM1 REC114 REC8 REPIN1 RERG RETN RFX4 RFX5 RGS5 RHBDL2 RHCG RHO RHOBTB2 RIMBP2 RIMBP3 RIMBP3C RINT1 RIOK2 RLBP1 RLIG1 RLN3 RNASEH2C RNASEL RNF111 RNF112 RNF113A RNF169 RNF182 RNF183 RNF185 RNF40 RNF43 RNF5 ROBO2 ROBO4 RORC RPA2 RPAIN RPEL1 RPL10L RPL21 RPL23 RPL24 RPL34 RPL37 RPL37A RPL5 RPL9 RPS12 RPS6 RPS6KB2 RPS6KC1 RPS7 RPSA2 RSL1D1 RSPH9 RTBDN RTL1 RTL4 RTN2 RTN4IP1 RTRAF RTTN RUNX1T1 RXFP4 S100A12 S100A14 S100A3 SACK1A SAE1 SAGE1 SAMD13 SARS2 SATL1 SAXO1 SBSN SCARA5 SCARF1 SCART1 SCFD2 SCGB1D2 SCGN SCIN SCN4A SCN7A SCNN1D SCT SDHAF3 SEBOX SEC14L1 SEC14L3 SELENBP1 SEMA6D SERBP1 SERPINA1 SERPINA2 SERPINA5 SERPINB5 SERPINF1 SERPING1 SETD4 SF3B3 SFPQ SFT2D3 SFTPA2 SGCA SGIP1 SGK2 SGMS2 SH2B2 SH2D2A SH2D7 SH3BGRL SH3TC2 SHC4 SHF SHISA7 SHISAL1 SHLD1 SHLD3 SHOC1 SHOX SHOX2 SHROOM4 SIGLEC15 SIGLEC5 SIGLEC9 SIKE1 SIRPB2 SIRT2 SKOR2 SLC14A2 SLC15A3 SLC16A11 SLC17A8 SLC18B1 SLC1A5 SLC22A11 SLC22A6 SLC22A7 SLC22A8 SLC25A31 SLC25A32 SLC25A45 SLC25A53 SLC26A1 SLC26A4 SLC27A5 SLC28A1 SLC2A5 SLC2A9 SLC33A1 SLC35A2 SLC38A11 SLC38A4 SLC38A5 SLC38A9 SLC39A12 SLC39A2 SLC41A3 SLC4A1 SLC52A3 SLC5A5 SLC6A16 SLC6A7 SLC7A9 SLC8A2 SLFN11 SLFN12 SLITRK2 SMARCD2 SMIM35 SMIM40 SMPDL3B SNAP23 SNAP25 SNCG SNRPD1 SNURF SOFU1 SOX14 SOX15 SOX4 SP100 SP7 SP8 SPAAR SPACA3 SPACA5 SPAG17 SPAG6 SPATA12 SPATA13 SPATA18 SPATC1 SPATC1L SPEF1 SPEF2 SPEGNB SPG11 SPMAP1 SPMIP8 SPN SPOCK2 SPOCK3 SPON1 SPRYD4 SRA1 SRC SRPRB SRRM5 SSPN SSR2 ST6GALNAC5 STAP2 STARD10 STAT5A STEAP4 STK11IP STMND1 STRA6 STT3A STX1B STYK1 SULT1A1 SULT1A4 SULT1B1 SUPT16H SUPT20HL2 SYAP1 SYCE1 SYCN SYNE3 SYSRN SYT1 SYT17 SYTL1 TACC1 TACO1 TACR2 TAF1 TAF12 TBC1D19 TBC1D2 TBC1D28 TBC1D3G TBC1D3H TBC1D3L TBC1D8B TBCK TBL1X TCAF1 TCEAL5 TCEAL8 TCF23 TCF4 TCL1B TCN2 TCP11X2 TDRD1 TDRD15 TEKTIP1 TENT2 TERB1 TEX12 TEX13D TEX19 TEX29 TEX44 TEX48 TFAP2E TFCP2 TFF2 TFF3 TFR2 TGM1 THBS2 THOC3 TIAL1 TIGD4 TIMM10B TIMM23 TK2 TKTL2 TLCD3B TLDC2 TLR9 TM4SF5 TMC2 TMEM102 TMEM106A TMEM114 TMEM119 TMEM126A TMEM14A TMEM161B TMEM196 TMEM213 TMEM238L TMEM239 TMEM248 TMEM26 TMEM270 TMEM273 TMEM33 TMEM39A TMEM40 TMEM89 TMEM92 TMF1 TMOD3 TMPRSS12 TMPRSS13 TMPRSS3 TMPRSS4 TMSB15A TMSB15B TMT1B TNC TNFRSF13B TNFRSF1A TNRC18 TNRC6A TNS1 TNXB TOGARAM2 TOLLIP TOMM40L TOR1A TP53 TP53AIP1 TP53TG3 TP53TG3B TP53TG3C TP53TG3D TPD52L1 TPH1 TPX2 TRAF3IP2 TRAIP TREH TREM2 TRIB3 TRIM16 TRIM17 TRIM23 TRIM27 TRIM29 TRIM36 TRIM6 TRIM6-TRIM34 TRIM61 TRIP11 TRMT10A TRMT2B TRMT6 TRPA1 TRPC3 TRPC5 TRPM1 TRPV1 TSEN2 TSLIG2 TSNAX TSPAN1 TSPAN10 TSPOAP1 TSPYL5 TSSK1B TTC33 TTC8 TUBA1A TUBA3C TUBA4B TUBGCP3 TUFT1 TVP23A TXNL4B TYROBP TYSND1 U2AF1L4 UBA1 UBASH3A UBE2U UBE4A UBLCP1 UBN2 UBOX5 UBR2 UBXN4 UGT8 UNC13C UNC45A UPK1A UPK2 UPK3BL1 UPK3BL2 UQCC1 USE1 USP18 USP51 UTP11 UTP14A UTP25 UTP3 UTY VAMP8 VAV1 VCAN VCF2 VDAC1 VDAC2 VGLL4 VHL VIL1 VILL VIPR2 VMP1 VPREB1 VPS50 VSIG10L VSX2 VWA3A VWA5B1 WDPCP WDR13 WDR19 WDR46 WDR5B WDR74 WFDC1 WNT2B WNT5A WWOX XAGE1A XAGE3 XIAP XKR6 XKRX XPNPEP2 XPOT XTBD1 YEATS4 YLPM1 YPEL4 ZBTB25 ZBTB33 ZBTB40 ZBTB8B ZC3H6 ZC3H7B ZC3HAV1 ZCCHC12 ZCCHC8 ZDHHC1 ZDHHC15 ZDHHC19 ZFHX2 ZFP57 ZFYVE16 ZFYVE26 ZGLP1 ZIC1 ZIC4 ZIM2 ZMYM3 ZMYND8 ZNF132 ZNF134 ZNF138 ZNF155 ZNF165 ZNF17 ZNF175 ZNF182 ZNF189 ZNF19 ZNF223 ZNF230 ZNF233 ZNF253 ZNF266 ZNF268 ZNF273 ZNF280C ZNF283 ZNF302 ZNF311 ZNF317 ZNF343 ZNF345 ZNF346 ZNF350 ZNF385D ZNF43 ZNF439 ZNF45 ZNF454 ZNF486 ZNF501 ZNF530 ZNF540 ZNF543 ZNF550 ZNF558 ZNF560 ZNF573 ZNF578 ZNF599 ZNF613 ZNF630 ZNF648 ZNF649 ZNF665 ZNF671 ZNF677 ZNF681 ZNF711 ZNF724 ZNF728 ZNF729 ZNF730 ZNF735 ZNF737 ZNF738 ZNF763 ZNF777 ZNF790 ZNF804A ZNF81 ZNF836 ZNF875 ZNF92 ZNF99 ZNG1B ZP1 ZRANB2 ZSCAN12 ZSCAN16 ZSCAN22 ZSWIM3 ZWINT

Column: 41598_2025_7579_MOESM5_ESM.xlsx-Muscle-DDX11L1
Genes (1755): A1BG AAR2 ABCA1 ABCC12 ABCC9 ABHD10 ABRA ABT1 ACAD10 ACAP1 ACKR3 ACKR5 ACOT7 ACOT8 ACOX2 ACTL9 ACVR1 ACY3 ADAM18 ADAMTS6 ADAMTS9 ADAMTSL1 ADCK1 ADGRE2 ADGRG4 ADGRG5 ADO ADORA1 ADPRHL1 ADRA1A AFF3 AGAP2 AGAP6 AGAP9 AGBL1 AGT AGXT AHCY AIPL1 AJUBA AKAP13 AKAP3 AKR7L AKT2 ALDH3A1 ALG10 ALG10B ALG3 ALG8 ALKBH3 ALLC ALOX15B ALPG ALPK2 ALX1 ALX4 AMBP AMT ANAPC10 ANAPC15 ANGPTL8 ANK2 ANKRD1 ANKRD42 ANKRD49 ANO4 ANPEP ANTXR1 ANXA6 AOC1 AOC2 AOC3 AOX1 AP3B1 APBB1IP APEX2 APOA1 APOB APOBEC2 APOBEC3A APOBEC3B APOBEC3C APOC3 APOL2 APOL6 AQP1 AQP7 ARAP1 ARCN1 AREL1 ARFIP1 ARFIP2 ARGLU1 ARHGAP22 ARHGAP24 ARHGAP27 ARHGAP31 ARHGAP9 ARHGEF10L ARHGEF25 ARMC12 ARMC3 ARMC9 ARMCX2 ARMCX3 ARMCX5-GPRASP2 ARPP21 ARSG ARX ASB12 ASB2 ASB3 ASCC3 ASCL5 ASGR2 ASIC2 ASTN1 ASZ1 ATF6 ATG2A ATP1A2 ATP2A1 ATP2B4 ATP5F1B ATP5MC2 ATP6V1B1 AURKC AVPR2 AXDND1 B3GALT5 B4GALNT2 BANP BARHL1 BCL6 BCOR BECN1 BEND4 BEST1 BHLHE22 BHMT BIRC3 BLOC1S4 BLZF1 BMERB1 BOD1L2 BORCS6 BPIFB1 BPIFB3 BRD4 BRF2 BRINP2 BRSK1 BRWD3 BSND BST2 BSX BTBD8 BTF3 C10orf105 C10orf88 C11orf87 C12orf57 C13orf46 C18orf32 C18orf63 C19orf84 C1D C1QA C1QL2 C1QL3 C1QTNF4 C1R C1S C1orf87 C20orf141 C21orf58 C22orf15 C4A C4B C5AR2 C5orf34 C6orf118 C6orf141 CA3 CA9 CABP5 CACNA1S CACNA2D4 CACNG8 CALCB CALD1 CALML5 CAMKK2 CAMKMT CAPN12 CAPN2 CAPN9 CAPS2 CARHSP1 CARTPT CASKIN2 CASQ1 CATIP CAV1 CAV3 CBS CCDC126 CCDC152 CCDC167 CCDC174 CCDC181 CCDC184 CCDC188 CCDC194 CCDC197 CCDC200 CCDC69 CCDC81 CCER1 CCK CCKBR CCL22 CCL26 CCL28 CCN5 CCNB1 CCNB3 CCNT1 CCSER2 CCT3 CCT8 CD244 CD28 CD300A CD300H CD33 CD34 CD5 CD6 CD68 CD70 CD79A CD79B CD81 CDC123 CDC42EP5 CDH16 CDH6 CDHR2 CDKAL1 CDKN1A CDO1 CDX2 CEACAM4 CEL CENPE CENPL CENPVL3 CEP15 CEP295NL CEP70 CETN1 CFAP157 CFAP206 CFAP298-TCP10L CFAP300 CFAP43 CFAP57 CFAP69 CFAP70 CFLAR CFP CFTR CGB3 CGB5 CGB8 CH25H CHCHD1 CHCHD5 CHEK1 CHIC1 CHIT1 CHM CHRNA1 CHRNB1 CHRNE CHST8 CILK1 CILP CIMIP2B CKLF CKLF-CMTM1 CKMT2 CLCN1 CLCNKA CLDN12 CLEC14A CLEC17A CLEC20A CLP1 CMSS1 CMTM5 CMYA5 CNDP1 CNFN CNN1 CNPY1 CNRIP1 CNTN2 CNTNAP5 CNTRL COA1 COG3 COG4 COG7 COL11A1 COL13A1 COL1A2 COL21A1 COL22A1 COL25A1 COL26A1 COLGALT2 COPS7A COPS8 COX14 COX17 COX7A2 COXFA4 COXFA4L2 CPED1 CPNE6 CRADD CRCP CREB3L3 CRHR2 CROCC CRYBB1 CSAG1 CSDC2 CSF1 CSF2RB CSF3 CSF3R CSHL1 CSRP3 CST5 CST9 CSTF3 CT55 CTAGE15 CTAGE4 CTAGE6 CTAGE9 CTSW CUL5 CWC25 CWC27 CWF19L1 CXXC4 CYB561 CYP11A1 CYP11B1 CYP27C1 CYP2D6 CYP2D7 CYP4F11 CYP7B1 CYTL1 DAB2IP DACT3 DAD1 DAO DARS2 DBX1 DCAF13 DCAF8 DCAKD DCC DCDC1 DCHS1 DCLRE1C DCST1 DCST2 DDC DDI1 DDO DEPP1 DGKZ DGLUCY DHFR2 DHPS DHRS3 DHRS7B DHX15 DHX38 DIAPH2 DIRAS2 DLD DMD DMRT2 DMRT3 DMRTA1 DNAH1 DNAH17 DNAH9 DNAI2 DNAJA4 DNAJB8 DNAJC14 DNAJC2 DNAJC24 DNAJC5G DNASE2 DNTTIP2 DOK4 DPAGT1 DPM1 DPM3 DPPA5 DPY30 DRC11 DRGX DRP2 DSCAM DSE DTNA DTX3 DUSP11 DUSP12 DUSP29 DYNC2H1 DYNLRB2 DYNLT5 EBNA1BP2 ECHDC1 ECM1 EDN1 EDN3 EDNRB EEF1AKMT2 EEF1AKMT4 EFCAB12 EFHC2 EFHD1 EFNB1 EHD3 EID1 EIF2B1 EIF2S3B EIF4EBP3 ELAC2 ELF3 ELF5 EMC3 EN1 ENDOG ENDOU ENO4 ENPP2 ENTREP1 ENY2 EPC1 EPHA1 EPHA10 EPHA3 ERAL1 ERBB2 ERICH4 ERICH6B ERLEC1 ERVH48-1 ETAA1 ETNPPL ETV2 ETV3L EXO1 EXTL1 F13A1 F2 FAM111B FAM120C FAM133A FAM13A FAM174B FAM186A FAM237A FAM25A FAM32A FAM53C FAM9A FAM9B FAXDC2 FCER1G FCF1 FCGBP FCGRT FCMR FDXR FERMT3 FFAR4 FGD3 FGD4 FGF10 FGF17 FGFR4 FHL1 FKBP6 FLI1 FLT3LG FMO4 FMO5 FMOD FOXN1 FOXO4 FOXS1 FREM2 FSAF1 FYB2 FYTTD1 GAB4 GABBR1 GABRA2 GABRA5 GADL1 GAGE12C GAGE12D GAGE12F GAGE12H GAGE12I GAGE13 GAL3ST1 GAL3ST4 GALR3 GANC GAP43 GAPDHS GAS2L2 GAS2L3 GASK1A GATA1 GATA4 GATB GBP2 GDAP1L1 GDF15 GDF2 GDF5 GDPD2 GEMIN2 GEMIN7 GET1 GFM2 GFRA4 GGT6 GGTLC2 GIMAP8 GIPR GJB1 GJC3 GJD3 GLA GLI1 GLIPR1L2 GLIS2 GLRA1 GLRA3 GLUD2 GLYATL1 GMCL2 GMPR2 GNA15 GNAT1 GNG11 GNG14 GNG8 GOLPH3L GORAB GOT1 GOT2 GPATCH2L GPC6 GPN2 GPR158 GPR17 GPR35 GPR37L1 GPR42 GPR50 GPR62 GPRIN2 GRAPL GRIA4 GRIP2 GRM1 GRM4 GRP GSDMA GSG1L2 GSPT2 GSTA4 GSTT4 GTF2E1 GTF2H2 GTF2H3 GTF2H4 GTF2IRD2 GTF2IRD2B GTF3C2 GUCA2B H1-8 H2AC16 H2AC17 H2AC18 H2AC19 H2AC20 H2AC21 H2AC6 H2BC10 H2BC17 H2BC18 H2BC21 H2BC5 H2BC9 H2BW1 H3C14 H3C15 H3C8 H3Y1 H4C11 H4C12 H4C14 H4C15 H4C9 HAND2 HAP1 HAPLN4 HARS2 HAS1 HAX1 HBZ HCK HDGFL1 HDX HEATR1 HEATR6 HECA HELT HENMT1 HERC6 HFE HIF1AN HIF3A HINT3 HIPK4 HIVEP3 HJV HLA-DMA HLA-DMB HLA-DOA HLF HM13 HMCN1 HMGN5 HNF1A HNF1B HORMAD2 HOXA3 HOXA6 HOXA7 HOXB1 HOXB13 HOXB3 HOXB5 HOXB7 HOXC5 HOXD12 HOXD9 HPD HPGD HRCT1 HSD17B1 HSFX1 HSFX2 HSPA4 HSPB7 HSPH1 HTR1E HTR5A HUS1B HYAL1 HYCC1 HYDIN ICAM4 IDH3B IFI16 IFI27 IFITM2 IFNL3 IFT52 IGFBP5 IGFN1 IGSF1 IGSF21 IGSF23 IKBKG IL12RB1 IL17B IL1RAP IL27 IL2RB IL3 IL34 IL4I1 IMMP1L IMPA1 ING4 INHBE INO80B INTS2 INTS8 IRAG1 IRF9 ISG15 ISLR ITGA1 ITIH3 ITM2A IWS1 IZUMO1 IZUMO2 JAM2 JPH2 JPH3 KBTBD12 KBTBD6 KCNE5 KCNF1 KCNIP1 KCNJ4 KCNJ8 KCNN2 KCTD2 KHDC1 KIAA0513 KIAA1671 KIF18A KIF6 KIFBP KIR3DL1 KISS1 KLHL31 KLHL33 KLHL35 KLK1 KLK14 KLK3 KLK4 KLK7 KLKB1 KNCN KNL1 KNSTRN KRABD4 KRT14 KRT15 KRT3 KRT31 KRT33A KRT34 KRT5 KRT9 KRTAP10-11 KRTAP10-7 KRTAP2-1 KRTAP4-1 KRTAP4-16 KRTAP4-4 KRTAP4-5 KRTAP4-7 KRTAP5-3 KRTAP5-4 KRTAP9-2 KRTAP9-3 KRTAP9-8 KYAT1 L1CAM L3MBTL3 LAG3 LAIR1 LAMB3 LANCL2 LAPTM5 LCE1A LDAH LDHC LEFTY1 LEFTY2 LEMD3 LGALS7 LGALS7B LGALS9B LGR5 LIAS LIF LILRB3 LIMS2 LIMS3 LIMS4 LIN28A LINGO1 LIPJ LMTK2 LOC100533997 LOC122455340 LPAR4 LPIN1 LRIF1 LRPPRC LRRC15 LRRC25 LRRC37A LRRC37A2 LRRC49 LRRC4B LRRN4CL LRRTM1 LRTM2 LSM6 LSMEM2 LTA LTA4H LTBP1 LTBP4 LTF LTK LVRN LY6G5B LYRM1 LZTFL1 MACF1 MAGEA1 MAGEA10 MAGEA12 MAGEA2 MAGEA2B MAGEA4 MAGEA9B MAGEH1 MAGEL2 MAMDC2 MANEAL MAP1A MAP1LC3A MAP2K5 MAP9 MAPK10 MARK3 MARK4 MARS1 MATK MBNL2 MCCC2 MCCD1 MCM8 MCMDC2 MCTS1 MDH1 MDN1 MDP1 MED24 MED25 MED28 MED30 MEF2D MEIKIN MEIOSIN MEOX1 MEPE MEST METTL15 METTL17 METTL4 MFAP4 MGAT5B MGST2 MICA MICB MICU3 MID1IP1 MID2 MLF1 MLH1 MLKL MLXIPL MMS22L MOB3B MORC1 MOSPD3 MOV10 MOV10L1 MPG MPL MPV17L MPZ MPZL3 MRE11 MRFAP1 MRFAP1L1 MRGPRG MRPL1 MRPL3 MRPL50 MRPL58 MRPS10 MRPS15 MRPS21 MRPS25 MRS2 MRTFB MSANTD1 MSH4 MSTO1 MT1E MTERF1 MTFMT MTIF2 MTMR8 MTREX MTRF1 MTTP MUC3A MUC4 MUC5AC MUCL3 MVB12A MX1 MX2 MXRA7 MYC MYCN MYEOV MYH6 MYH7 MYL3 MYL7 MYLK2 MYMX MYO15A MYO18B MYO1G MYOM3 MYOZ1 MYOZ3 NAA11 NAALAD2 NAP1L3 NAP1L5 NARS1 NAT10 NBPF11 NCAM1 NCF1 NCR1 NCR2 NDC80 NDST1 NDUFA1 NDUFA9 NDUFAF1 NDUFC2 NECAP1 NEDD8-MDP1 NES NEUROD1 NEXMIF NFIX NIBAN3 NIF3L1 NINJ2 NIPAL2 NKAPD1 NKX2-2 NKX6-3 NLGN3 NLRP3 NME7 NME9 NMRK2 NMT1 NOCT NODAL NOL6 NONO NOP10 NOP53 NOS3 NOTCH4 NPAS4 NPFFR2 NPHS1 NPIPA2 NPIPA3 NPLOC4 NPM3 NPY1R NR0B2 NR2C2AP NR2F1 NRL NSA2 NSRP1 NSUN3 NTF3 NTNG1 NTRK2 NTRK3 NUDC NUDT12 NUDT15 NUDT17 NUDT5 NUF2 NUP58 NUPR1 NUTM1 OAS2 OAS3 OLFM3 OLFML3 OMP OPN1LW OR3A2 OR51D1 OR6B3 ORC5 OSGEP OSR1 OTOP3 OTOS OTUD3 OXER1 OXSM P2RX1 P3R3URF PABIR3 PABPC5 PACSIN2 PADI3 PADI6 PAH PAN2 PANX3 PASD1 PAX7 PAX9 PBDC1 PBLD PBXIP1 PCCB PCDH11Y PCDH12 PCDH18 PCDH8 PCDHGC3 PCOLCE PCP4 PCP4L1 PCSK1 PCSK2 PCSK9 PCYT1B PDE4B PDE4D PDE4DIP PDE6B PDGFRA PDGFRB PDPN PDZK1IP1 PDZRN4 PEBP4 PEX3 PFDN1 PFDN5 PFDN6 PGAM2 PGLYRP2 PHLDB1 PHYHD1 PHYHIP PIF1 PIGH PIGT PIH1D2 PIK3R4 PIN4 PITPNM2 PKD1L2 PLA2G2E PLA2G3 PLA2G4C PLCD4 PLD4 PLEKHA6 PLEKHB1 PLEKHG4 PLEKHM3 PLGRKT PLPP7 PLPPR1 PLVAP PMIS2 PMVK PNLDC1 PNLIPRP2 PNOC POLR1F POLR2J2 POLR3B POLR3C POLR3G POM121C POM121L12 PON1 PON3 POP5 POTEF POTEH POTEJ POTEM POU2AF3 POU5F1B PPIL3 PPP1R15B PPP1R8 PRAC1 PRAC2 PRCC PRDM11 PRDM6 PRDM9 PREPL PRIM2 PRKAR1A PRM2 PROC PROX1 PRP4K PRPF38B PRR20A PRR20B PRR20C PRR20D PRR20E PRR20G PRR23E PRRX1 PRSS33 PRSS56 PRSS8 PRTN3 PSD4 PSENEN PSG1 PSG4 PSG6 PSG7 PSG8 PSG9 PSKH2 PSMB10 PSMB11 PSMC2 PSMD3 PSMD5 PSMD7 PTCH1 PTGFR PTGIR PTRH2 PTX3 PYGM QARS1 QRFP QRSL1 R3HDML RAB29 RAB38 RAB3GAP1 RAB41 RAB6D RABIF RABL2A RABL3 RAET1E RAI2 RAPGEF5 RARA RASGRP4 RBBP9 RBFOX2 RBM18 RBM19 RBM22 RBM25 RBM28 RBM3 RBM34 RBM39 RBM41 RBM45 RBM46 RBM6 RBMS2 RBMY1B RBMY1D RBMY1E RBMY1F RBMY1J RCVRN REC114 REC8 RECQL5 RERG RETN RFC3 RFX4 RFX5 RGS10 RGS3 RGS5 RGS7BP RHCG RIMBP2 RIMBP3 RIMBP3C RIOK2 RLBP1 RLIG1 RNASEH2C RNF112 RNF113A RNF169 RNF183 RNF185 RNF39 RNF40 RNF43 RNF5 RNF7 ROBO2 ROBO4 RORC RPA2 RPAIN RPF1 RPL21 RPL23 RPL34 RPL37A RPL5 RPL9 RPP14 RPS12 RPS29 RPS6 RPS6KC1 RPS7 RPSA2 RSPH4A RSPH9 RTBDN RTL1 RTL4 RTN2 RTN4IP1 RTRAF RTTN RUNX1T1 RXFP3 RXFP4 S100A14 S100A3 S100B S100P S1PR3 SACK1A SAMD13 SAP30BP SARS2 SATL1 SAXO1 SAYSD1 SBSN SCARA5 SCARF1 SCART1 SCFD2 SCGB1D2 SCGN SCIMP SCIN SCN4A SCN7A SCNN1D SCT SDHAF3 SEBOX SEC14L1 SEC14L3 SELENBP1 SEMA4A SEMA5B SEMA6D SEPTIN1 SERPINA2 SERPINA5 SERPINB5 SERPINF1 SETD4 SETDB1 SF3B3 SFPQ SFT2D3 SGCA SGIP1 SGMS2 SH2B2 SH2D7 SH3BGR SH3BGRL SH3TC2 SHF SHISAL1 SHLD3 SHOC1 SHOX SHOX2 SHROOM4 SIGLEC1 SIGLEC5 SIGLEC8 SIGLEC9 SIRT2 SIX6 SLA SLC13A2 SLC15A3 SLC16A11 SLC17A8 SLC18B1 SLC1A5 SLC22A7 SLC22A8 SLC25A31 SLC25A32 SLC25A45 SLC25A52 SLC25A53 SLC26A1 SLC26A2 SLC26A4 SLC27A5 SLC28A1 SLC2A12 SLC2A5 SLC2A9 SLC33A1 SLC35A2 SLC38A4 SLC38A5 SLC38A9 SLC39A12 SLC39A2 SLC4A1 SLC5A5 SLC6A16 SLC7A9 SLC8A2 SLFN11 SLITRK2 SLITRK3 SMIM40 SMTNL1 SMYD1 SNAP23 SNAP25 SNCG SNRPD1 SNURF SOCS2 SOFU1 SOX15 SP100 SP110 SP7 SP8 SP9 SPAAR SPACA5 SPAG17 SPAG6 SPATA12 SPATA13 SPATA18 SPATA9 SPATC1 SPATC1L SPEF1 SPEF2 SPEGNB SPG11 SPHKAP SPMIP6 SPMIP9 SPOCK2 SPOCK3 SPON1 SPRYD4 SRA1 SRGAP3 SRPRB SSPN SSR2 ST8SIA4 STAM STAP2 STARD10 STEAP1 STEAP1B STEAP4 STH STK11IP STMND1 STRA6 STT3A STX1B STYK1 SULT1B1 SUPT16H SYCE1 SYCN SYSRN SYT1 SYT17 TACC1 TACR2 TACR3 TAF1 TAF11L10 TAF12 TAF1A TAF1C TAF7 TAGLN3 TARS2 TBC1D19 TBC1D28 TBC1D3B TBC1D3F TBC1D3G TBC1D3H TBC1D3I TBC1D3L TBC1D8B TBCK TBL1X TBX18 TCAF1 TCEAL8 TCEAL9 TCF23 TCL1B TCN2 TCP10L TCP11X1 TDRD15 TEKT1 TEKTIP1 TERB1 TEX12 TEX13D TEX19 TEX29 TEX44 TFAP2E TFCP2 TFF2 TFF3 TFR2 TGM1 THBS2 THOC3 THSD7A THUMPD3 TIA1 TIAL1 TIAM1 TIGD4 TIMM10B TIMM22 TIMM23 TK2 TKTL2 TLCD3B TLR9 TMC2 TMEM114 TMEM119 TMEM126A TMEM14A TMEM161B TMEM213 TMEM230 TMEM233 TMEM238L TMEM239 TMEM248 TMEM254 TMEM26 TMEM33 TMEM39A TMEM40 TMEM42 TMEM70 TMEM92 TMOD3 TMOD4 TMPRSS11D TMPRSS12 TMPRSS13 TMSB15A TMSB15B TMT1B TNFRSF13B TNFRSF1A TNNC2 TNNT1 TNRC18 TNRC6A TNS1 TNXB TOGARAM2 TOMM40L TOR1A TP53 TP53AIP1 TP53RK TP53TG3 TP53TG3C TPD52L1 TPH1 TPH2 TPRX2 TPX2 TRAIP TRAM1L1 TREH TREML1 TREML4 TRIB3 TRIM15 TRIM16 TRIM17 TRIM23 TRIM27 TRIM36 TRIM6-TRIM34 TRIM61 TRIM62 TRIM72 TRIP11 TRMT10A TRMT2B TRMT6 TRPA1 TRPC3 TRPC5 TRPM1 TRPM7 TRPV1 TSLIG2 TSPAN10 TSPAN12 TSPOAP1 TSPYL5 TTC33 TTC8 TUBA3C TUBA4B TUBGCP3 TULP1 TVP23A TXLNB TXNL4B TYROBP TYSND1 U2AF1L4 UBASH3A UBE4A UBLCP1 UBN2 UBR1 UBR2 UCP3 UFM1 UGT8 UNC45A UNC45B UPK1A UPK2 UPK3BL1 UPK3BL2 UPRT UQCC1 USE1 USP51 UTP25 UTY VAMP8 VAV1 VCAN VCF2 VDAC1 VGLL4 VHLL VILL VIPR2 VKORC1 VMP1 VPREB1 VPS45 VPS50 VSNL1 VSX1 VSX2 VWA5B1 WDPCP WDR13 WDR19 WDR46 WDR5 WDR74 WFDC1 WFIKKN2 WNT5A WWOX XIAP XKR6 XKRX XPNPEP2 XPOT XTBD1 YEATS4 YKT6 YLPM1 ZBTB33 ZBTB40 ZBTB8B ZC3H6 ZC3H7B ZC3HAV1 ZCCHC12 ZCCHC8 ZDBF2 ZDHHC1 ZDHHC15 ZDHHC19 ZFHX2 ZFP57 ZFX ZFYVE16 ZFYVE26 ZGLP1 ZIC1 ZIM2 ZMYM3 ZMYND8 ZNF112 ZNF132 ZNF134 ZNF136 ZNF138 ZNF14 ZNF175 ZNF182 ZNF184 ZNF189 ZNF221 ZNF223 ZNF226 ZNF230 ZNF234 ZNF253 ZNF266 ZNF268 ZNF276 ZNF280C ZNF283 ZNF302 ZNF311 ZNF317 ZNF343 ZNF346 ZNF43 ZNF439 ZNF45 ZNF454 ZNF480 ZNF486 ZNF501 ZNF530 ZNF540 ZNF543 ZNF558 ZNF560 ZNF573 ZNF578 ZNF582 ZNF585B ZNF587B ZNF613 ZNF620 ZNF630 ZNF649 ZNF668 ZNF671 ZNF677 ZNF681 ZNF711 ZNF723 ZNF724 ZNF729 ZNF730 ZNF737 ZNF738 ZNF763 ZNF790 ZNF804A ZNF81 ZNF836 ZNF875 ZNF883 ZNF92 ZNF99 ZNG1B ZNG1E ZNG1F ZP1 ZRANB2 ZSCAN16 ZSCAN22 ZSWIM3 ZWINT
